Paper: PMC5003744
Source: Rummagene, which extracts columns of genes from supplementary tables. Genes are given as human symbols even where the study used another organism, and not in the table's order.

Column: NIHMS770807-supplement-1.xlsx-plaac_hsap_GRCh38_goslim_revise-Unnamed_0
Caption: human proteins with a PrLD, including the location of each PrLD, is presented in **Table S1**
Genes (239): AAK1, ACBD3, ADAM29, ADPRHL1, AGAP3, AMOT, ANXA11, ANXA7, ARID1A, ARID1B, ARID2, ARPP21, ATN1, ATRX, ATXN1, ATXN2, ATXN2L, BCL9, BCL9L, BICRAL, BMP2K, BPTF, BRD4, BSN, C1orf94, CAPRIN1, CCNK, CDK19, CDSN, CELF4, CHD7, CHD9, CITED2, CIZ1, CLINT1, CLOCK, CNOT2, CPEB2, CREB5, CREBBP, CSTF2, CSTF2T, DACH1, DAZ1, DAZ2, DAZ3, DAZ4, DAZAP1, DDX17, DDX5, DHX9, DLX2, DLX6, DMKN, DROSHA, DSPP, EBF1, EBF3, EIF4G3, ENAM, EP300, EP400, EWSR1, EYA1, EYA2, EYA4, FAM168B, FLG2, FOXA1, FOXA2, FOXJ3, FOXO1, FOXP1, FOXP2, FUBP1, FUS, GAR1, GRINA, HDX, HERPUD2, HGS, HNRNPA0, HNRNPA1, HNRNPA1L2, HNRNPA2B1, HNRNPA3, HNRNPAB, HNRNPD, HNRNPDL, HNRNPH1, HNRNPH2, HNRNPH3, HNRNPU, HNRNPUL1, HNRNPUL2, HRNR, ILF3, IRS4, KAT6A, KAT6B, KCNMA1, KCNN3, KLF18, KMT2D, KMT2E, KRT1, KRT10, KRT2, KRT3, KRT76, KRT77, KRT9, LATS1, LENG8, LGALS3, MAML1, MAML2, MAML3, MED12, MED12L, MED15, MIDEAS, MPLKIP, NCOA1, NCOA2, NCOA3, NCOA5, NCOA6, NFAT5, NFYA, NFYC, NIPBL, NR2F1, NUP153, PAXIP1, PCF11, PDCD6IP, PEF1, PHC1, PHC2, PHC3, PKNOX2, PLSCR1, POLR2A, POU2F1, POU6F2, PRB1, PRB2, PRB3, PRB4, PRH1, PRH2, PRPF40A, PRR4, PSPC1, PYGO1, PYGO2, QRICH1, R3HDM1, R3HDM2, RBM14, RBM33, RFX1, RFX6, RPTN, SATL1, SCYL2, SEC23IP, SEC24A, SEC24C, SEC24D, SEC31A, SETD2, SF1, SFPQ, SGTA, SMAP1, SMAP2, SMARCC1, SMG6, SMG7, SOX2, SOX9, SP1, SP2, SP3, SP4, SS18, SS18L1, SSBP2, SSBP3, STAM, STAM2, SUPT20H, SUPT5H, SUPT6H, SYN1, SYN3, SYNRG, SYP, TAB2, TAB3, TAF15, TARDBP, TBP, TBR1, TCERG1, TCF20, TET2, TFG, TIA1, TIAL1, TMBIM1, TNRC6A, TNRC6C, TOB1, TOX3, TRERF1, TRIM24, TRIM33, TSC22D1, TSLIG3A, TSLIG3B, TUT4, UBQLN1, UBQLN2, UMODL1, USF3, WDR33, WWTR1, YIPF5, YLPM1, YTHDF1, YTHDF2, ZCCHC2, ZMIZ1, ZNF207, ZNF384, ZNF853
